Paper: PMC12205360
Source: Rummagene, which extracts columns of genes from supplementary tables. Genes are given as human symbols even where the study used another organism, and not in the table's order.

Column: szaf022_suppl_supplementary_material.docx-3-Gene_symbol
Genes (13): BMP2, BMP4, EGF, EGFR, FGF2, HGF, MAPK1, NRG1, SRC, TGFB1, TNF, TNFSF11, VEGFA
